Paper: PMC7118159
Gene lists read by software from the paper's tables and supplementary files (Rummagene). Names were converted to human gene symbols, whatever the organism studied; row order is not kept.

Column: 42003_2020_873_MOESM4_ESM.xls-CDK46-RB_signature-ANLN
Caption: Since RB**1**  Supplementary Data 1
Genes (181): CDC25C, RAD54L, HIRIP3, HJURP, GPSM2, KIF22, HMMR, DLGAP5, FOXM1, FBXO5, HAUS8, PRR11, WDR62, H2AX, CDKN3, CENPW, KIF23, RNASEH2A, LIG1, E2F2, TOP2A, CENPK, SMC2, INCENP, RPA3, LIN9, CENPE, ESPL1, HMGB2, HELLS, LRP8, RAD21, RACGAP1, CDC45, CCNA2, HMGB1, CENPQ, MASTL, FIGNL1, ASF1B, MND1, CENPA, CDC7, CKS2, AURKB, NCAPD2, CCNB1, CHAF1B, CHEK1, KIF20A, TRIP13, ATAD2, CENPI, FEN1, POLA2, CENPO, SLBP, DDX39A, PLK1, TYMS, SLC7A5, DEK, CD83, POLD1, LRR1, CDC25A, STMN1, FANCI, TIMELESS, GMNN, TUBB, KIFC1, UBE2C, MCM3, TPX2, STIL, E2F7, CEP55, NCAPG, PSRC1, CHTF18, PRIM2, ZWINT, PSMG1, RAD51, MCM6, ORC1, CHAF1A, RANBP1, PRIM1, TTK, KNTC1, KIF2C, TUBA1C, USP1, CENPF, TK1, NEK2, VRK1, CDCA8, CCNE2, NUP155, PDSS1, CDC20, MKI67, KIF4A, NDC80, BLM, CENPL, RFC3, OIP5, CKS1B, NUSAP1, TACC3, DNAJC9, RFC2, CSE1L, CDCA2, LMNB1, DONSON, MCM10, FANCD2, RAD51AP1, DTYMK, ECT2, DEPDC1B, CENPM, MAD2L1, RECQL4, NEIL3, UBE2T, CDCA5, PTTG1, NUF2, MCM2, KIF18A, ORC6, EXO1, AURKA, SPAG5, MCM7, SPC25, DTL, PKMYT1, GINS3, DCK, BIRC5, TUBA1B, RFC4, KIF14, UCK2, KPNA2, CDK1, POLE2, SACK1D, DHFR, DSCC1, CDC25B, H2AZ1, POLE, CENPN, KIF11, PRC1, MCM5, RPL39L, BUB1, NUP205, PIF1, ARHGAP11B, UBE2S, EZH2, CACYBP, PCNA, RRM2, FANCG, CORO1A, CCNB2, HMGN2, PLK4, MELK, MCM4
